Paper: PMC3064772
Source: Rummagene, which extracts columns of genes from supplementary tables. Genes are given as human symbols even where the study used another organism, and not in the table's order.

Column: supp_gkq1080_TableS2.xls-Sheet2-MEGF6
Caption: Supplementary Data
Genes (139): MYH6, LPP, CFAP43, FAM184A, DNM1, BIRC6, CDC20B, TLE3, IGF2, TLN2, DENND1A, LARP7, CHLSN, XKR6, AKT2, IARS2, DALRD3, VPS13B, UGT8, RTCA, EGFL7, TMEM245, MGA, CCPG1, CTDSP2, EPCAM, NEIL1, RCL1, PPARGC1B, UCKL1, R3HDM1, SLIT3, SREBF2, GRID1, PTK2, SCD5, MEST, SGCZ, WDR82, COPZ2, GPC1, FOCAD, TECR, TRPM3, FBXL18, PRKCA, CTDSPL, MCM7, KIF18A, SEMA4G, PTPRN, ITCH, ACADVL, GULP1, ZFR, PITPNC1, FUT8, GIPR, SEC24B, PANK3, NR6A1, CALCR, LMBRD2, TRPM1, COPZ1, NFYC, UBAC2, CEMIP, NOS1AP, WWP2, RNF130, SUPT3H, EML2, GRM8, SRSF2, SLIT2, SND1, ARRB1, ARL15, NSRP1, TUFT1, DNM2, SEMA3F, EVL, SVIL, DIS3L2, SKA2, GABRE, DAPK3, VPS39, CHM, FAM114A1, PLEC, PANK1, ZNRF2, LIN7A, TNKS, SLC25A13, LMTK1, TANGO2, HNRNPK, ZNF766, ZNF141, ARPP21, STRN3, MIB1, MRC1, SSH1, WIPI1, PDE2A, ASTN1, FGF13, TMEM258, CPE, ZRANB2, PTPRN2, PDE4D, HUWE1, HTR2C, AOPEP, CHRM2, CTDSP1, SREBF1, C3orf52, ABLIM2, PRKG1, GABRA3, MYH7B, DDIT3, EIF4H, MED13L, SMC4, TMEM164, ANK1, ELMO3, PANK2, SH3TC2, TNIK, COL27A1

Column: supp_gkq1080_TableS3.xls-exon-intron-Unnamed_3
Caption: Supplementary Data
Genes (31): DGKQ, SQSTM1, PARP10, EME1, LPIN2, FBRS, PSMA3, TUB, CEP76, XKRX, HEATR1, PACS1, PMM2, SH2B3, TPCN2, NCBP1, DRC3, UBR4, DYRK4, RHOBTB2, NEIL2, STUB1, GAB4, ADCY4, MIF, APLP2, CSNK1D, CDK11A, L3MBTL2, ZDHHC4, ALDH1A3

Column: supp_gkq1080_TableS3.xls-exon-exon-Unnamed_2
Caption: Supplementary Data
Genes (29): ATXN7L2, CAP1, BAP1, ACACA, VGLL4, POLR2J2, COL9A3, KCTD20, TFDP1, UBTD1, MED28, SNX11, IMMT, RNF157, MRPL54, WDTC1, TNK2, FOXK2, RER1, CCT6A, TRPM7, IFT122, RPL37A, PELI3, SHARPIN, RPL18, ATP8B2, U2AF2, NAGK
